Source: Rummagene, which extracts columns of genes from supplementary tables. Genes are given as human symbols even where the study used another organism, and not in the table's order.

Genes (162): PGAP1, TLR3, LRP2BP, ATF2, TMA7B, TIMP3, RFTN2, CISD2, GLB1L, ARHGAP10, LRP2, EXOC1, NOL4, KLHL14, SF3B1, KDR, SCN9A, UGT2B11, MAEA, ATIC, SUPT7L, LRATD1, FOSL2, UCN, C1D, EFR3B, ANKRD29, RGPD1, AFF1, DNAJC5G, TEF, FASTKD1, UVSSA, PPM1G, ARHGEF38, FTCDNL1, SPON2, PLA2R1, GRB14, C4orf50, ADCY3, TBC1D9, MAPRE3, EHBP1, CTBP1, CHMP3, ATRAID, LHCGR, MIEF1, VPS54, PTRHD1, GALNT3, EIF3L, IL17REL, GCKR, ABCB11, HPF1, PREPL, IQCM, PLA2G6, C2orf80, CFAP97, EIF2B4, PLGLB2, TRMT2A, SLC4A1AP, MEI1, COBLL1, POMC, TTLL4, KRTCAP3, C1GALT1C1L, POU4F2, CGREF1, ABCB6, KIF3C, ZNF513, IFT172, MARCHF7, SERHL2, ZSWIM2, OST4, MMP11, VWC2L, SNX17, PYURF, FBXO7, CXXC4, SREBF2, MTMR3, UBE2D3, LRRTM1, IFT70A, CSRNP3, CNTNAP5, RMC1, KIAA1671, DNAJC27, SAG, CCDC68, CXCR1, ZBTB7C, FAP, PPA2, RMND5A, RBKS, TRIM54, SLC5A6, GPN1, PDGFRA, AKAIN1, SLC39A8, OTX1, CENPO, SELENOI, EMID1, PPARA, ITGAV, PPP1R21, WDCP, SPATA31H1, UGP2, PLEKHM3, NKX6-1, LETM1, UGGT1, MOCOS, MGAT4D, TCF4, NEURL3, GYPC, HAUS3, AGBL5, PLCL1, CCDC138, SEC14L2, DHRS9, HTN1, FAM171B, CD8A, MRPS5, PRADC1, RTN4R, SCN2A, KCNH7, NUDT9, MPV17, CELSR1, CCDC157, FZD5, ZFAND2B, WDPCP, PRMT9, RBM45, SCLY, SEZ6L, CAD, ZNF280A, TMEM175, GPAT2, NRBP1, SCN3A
Column: 41467_2025_67385_MOESM2_ESM.xlsx-Table_S1-Table_S1_The_results_of_TWAS_analyses_in_cross-tissue_for_gestational_diabetes_mellitus_p_value_0_05

Genes (163): SEC14L2, TIMP3, COBLL1, CENPO, UGT2B11, SF3B1, SCN9A, ZSWIM2, TCF4, MIEF1, LRATD1, EMID1, SLC5A6, GALNT3, SCN3A, VPS54, PLGLB2, ARHGAP10, AGBL5, LHCGR, PRADC1, RMND5A, GPN1, EIF2B4, TRIM54, IQCM, UCN, PPM1G, RBKS, HAUS3, C4orf50, ATF2, RFTN2, C2orf80, SLC4A1AP, SLC39A8, EIF3L, UGGT1, SNX17, EHBP1, EXOC1, SCN2A, NOL4, OTX1, UGP2, SREBF2, ARHGEF38, POU4F2, NKX6-1, PGAP1, SERHL2, FTCDNL1, ZNF280A, MGAT4D, VWC2L, C1GALT1C1L, SPON2, RGPD1, PREPL, AFF1, CD8A, MOCOS, CISD2, KIF3C, CNTNAP5, GLB1L, IL17REL, TBC1D9, SCLY, KLHL14, MEI1, MTMR3, FBXO7, SAG, PPA2, CGREF1, LETM1, PPP1R21, IFT70A, AKAIN1, WDPCP, LRP2BP, CFAP97, HTN1, GCKR, ABCB6, CSRNP3, PRMT9, SELENOI, KRTCAP3, PYURF, KCNH7, DNAJC27, WDCP, GRB14, CELSR1, EFR3B, LRP2, SEZ6L, PTRHD1, RMC1, TRMT2A, POMC, PPARA, FOSL2, CXXC4, DHRS9, PLCL1, MAPRE3, SUPT7L, CHMP3, TTLL4, GYPC, FZD5, ANKRD29, NUDT9, ZBTB7C, ABCB11, TLR3, CAD, ADCY3, C1D, ATIC, TMEM175, PLA2G6, NRBP1, TMA7B, ITGAV, MAEA, OST4, MARCHF7, CCDC138, KDR, FAM171B, RBM45, KIAA1671, HPF1, DNAJC5G, CCDC157, CTBP1, PLEKHM3, UVSSA, PLA2R1, MPV17, KLHL23, FAP, UBE2D3, CXCR1, ZFAND2B, PDGFRA, RTN4R, FASTKD1, IFT172, ZNF513, GPAT2, SPATA31H1, NEURL3, TEF, LRRTM1, ATRAID, CCDC68, MRPS5, MMP11
Column: 41467_2025_67385_MOESM2_ESM.xlsx-Table_S1-Unnamed_3

Genes (536): MTMR3, SERHL2, ITGA6, SAP130, SMAD1, ITGB6, GPN1, LOC124905976, AP1B1, ARHGAP28, CNPPD1, RHOH, SERPINB4, TBC1D9, PIGN, TRMT2A, TMEM150C, USP38, GSTCD, CCDC134, DNAJC10, CENPM, CHRNA9, DHX57, PLA2R1, ATP9B, SLC1A4, STEAP3, RABL2A, CCDC121, ARK2N, STX18, TRAPPC8, LZTR1, DNER, NHEJ1, BBS12, SACK1F, SLC4A1AP, SPRED2, DUSP11, TUBA4A, TMEM33, PIM3, AIFM3, WDR7, SLC38A11, OSM, FGFR3, AFAP1, SFI1, KRTCAP3, GPBAR1, COBLL1, MTIF2, SEC14L3, KCNG3, CDH2, VPS54, FREM3, MB, CLDN5, ACOXL, PELI1, C4orf51, TANK, NPHP1, MEI1, TMEM184B, TTC38, CIB4, PXDN, FAM13A, YPEL1, GALNT5, ZDHHC8, INPP5J, MOCOS, CFLAR, TTLL1, SERPINB2, FHIP1A, C2orf69, DHX15, SMARCA5, PAPOLG, MBD5, L3MBTL2, ASCC2, DNAJC5G, GRB14, NEB, OTX1, AOX1, BCL2L11, LRRTM1, TRIB2, FBXO8, HHIP, IFT172, MTLN, ACTR2, TNFRSF13C, INHBB, TNFAIP6, VPREB1, RAB1A, DCHS2, IWS1, AP1S3, KCTD8, SUPT7L, POLR1B, RMND5A, SLC10A4, PRKG2, FGFBP1, PPM1G, HORMAD2, USO1, AQP12A, FSTL5, CLK1, ETAA1, CTDP1, SCN1A, SCN7A, UGP2, ZNF532, SLC25A4, C22orf42, PDGFC, RIF1, ATP10D, PSMD14, SERTAD2, CCDC93, CENPC, FOXN2, FARP2, MRPL30, DDX18, PMS1, ZNF141, CASP10, GATB, SCN9A, PJVK, CASP6, SELENOM, HECW2, RBX1, SLBP, PITPNB, CPZ, CYB5R3, CASP3, RNF152, SCARB2, NPNT, BCL11A, SLAIN2, IRF2, BIN1, SLC25A31, NOL4, TMEM129, OCIAD2, TFPI, SPHKAP, NDC80, TOMM22, RAB27B, CDK15, CCNG2, OSBPL6, STK17B, CRIPT, RTL10, MMAA, CDS1, CEP135, SLC23A3, ATRAID, TTC39C, XRCC6, PTPN4, POU3F3, CABP7, NTSR2, GABRG1, NPC1, GYPE, CDPF1, EIF2B4, LRP1B, RNPEPL1, NFKB1, FAP, RAPGEF4, CENPA, GCKR, CYP4V2, EREG, IL1A, TTC21B, SLC5A4, MAP3K20, HNMT, UBE2D3, THOC5, COL4A3, PIK3IP1, OST4, ESPNL, CEBPZOS, MRTFA, PRDM5, LGALSL, DCLK2, CFAP221, NDNF, SLC20A1, GORASP2, TBC1D14, KIF3C, SP5, SEPTIN3, GAB1, CCDC157, CGREF1, MMRN1, CCKAR, RAB28, BPIFC, C1GALT1C1L, ORC4, HAUS3, PNO1, DCAF4L1, BMPR1B, TMEM184C, RBKS, ZFP36L2, IGFBP7, TSGA10, CCDC150, EFHD1, SCTR, FOSL2, CCDC142, GPR78, DSG2, ARHGAP25, RNF149, ABCB6, TACC3, UCN, BAZ2B, C2orf66, SLC35E4, ARK2C, MANBA, OTOF, PACSIN2, SLC4A10, C18orf54, ABRAXAS1, CWH43, NPPC, ALKAL2, SLC10A7, ELOVL6, CHST9, FAM110C, ZNF513, RETREG2, EMILIN1, PHOX2B, SHROOM3, MC2R, CFAP99, INSIG2, IBSP, DYNC2LI1, NUP54, TRAK2, ADAM29, MPV17, ZNF638, HSCB, TRIM54, IFIH1, ALG12, MTNR1A, G3BP2, INPP4B, SLC5A7, PATZ1, FRYL, AGBL5, SLC39A8, RHOQ, OCIAD1, SNX17, FZD7, SIX3, BEND4, METTL14, FZD5, RAB6C, GYPC, CCDC68, PI4K2B, MARCHF4, PIEZO2, EIF4ENIF1, YIPF7, FECH, CATIP, ANAPC4, TEF, VRK2, FIGN, TLK1, IL1RN, SHISAL1, SCUBE1, BOK, HAND2, LIMK2, GK3, PPEF2, PAX8, PUS10, POLDIP3, TMEM37, ABCG8, ANKRD29, PIAS2, NMU, MARCHF7, ANAPC10, TCF4, NIF3L1, TMEM177, IHH, SPATS2L, REL, ABI2, SLC9B2, CCBE1, GCA, LRRC74B, RRP7A, TTC28, INTS12, ZC3H8, SETD7, DCAF17, FLACC1, PPP2R2C, BDH2, MSX1, RMC1, KLHL2, HPGD, SH3BP2, SMTN, CRYBB3, SMCHD1, CXCL11, ATP8B1, PROM1, MAPRE2, FAM53A, GAREM2, CAMK2D, GLB1L, KHK, CHST10, MALT1, SMAD7, SNU13, GAD1, XBP1, ZNF721, VAMP5, IL17REL, BCL2L13, C2orf76, ADGRF3, CISD2, SCLY, CYTL1, LYPD6B, CEP68, PPM1K, F11, APOBEC3B, SERPINB3, TBC1D8, NKX1-1, CACNA1I, HADHA, OTOP1, KLF3, ENPEP, SERPINB5, PPM1B, DHRS9, KATNAL2, TUBB6, GRIA2, SLC9B1, SPATA31H1, TXNRD2, PRSS48, CLASP1, SLC7A4, RAB10, RNF212, TMEM127, ZFAND2B, PPP1R7, CHMP3, CENPO, FBXW7, DCAF16, BMP10, POLR2F, CTLA4, EVC, RPS3A, PASK, SLC5A6, SLC25A12, STK32B, CCT4, RASGEF1B, FANCL, LONRF2, UNC5C, FOXD4L1, SMYD5, TACR3, FAM47E, COL4A4, PID1, SREBF2, SLC4A5, KCTD18, GLRA3, CAD, LHFPL7, PLEKHH2, SELENOI, SFXN5, SCN3A, CHCHD5, EPHA5, HOXD9, STAMBP, FEZ2, ABCE1, DRG1, METTL21A, PEX13, RNF185, TIFA, MFF, TYW5, CDKL2, UBE2F, MDH1, WDSUB1, ZNG1B, C22orf31, MAPRE3, HOXD10, CXCL10, SERPINB8, DNAL4, CYS1, THAP6, HDLBP, WNT10A, SCD5, WDPCP, TBX1, SMARCAD1, HOXD8, DLX1, ARVCF, SGO2, LRBA, ZNF518B, MED15, CREG2, ERICH2, DNAJB7, ZCCHC4, SCN2A, B3GNT2, CENPE, SUMO1, GPR148, PROKR1, NUDT9, TNFRSF11A, CASP8, DPP4, DOCK10, LIAS, CXCL9, CATSPERT, PHLPP1, PNPLA3, POTEJ, CSRNP3, GGT5, CFAP65, POLE4, CALCRL, SH3D19, PPP3CA, ANO7, PIK3C3, GALNT3, NRBP1, CHEK2, EHBP1, SIGLEC15, HYCC2, DUSP28, VIT
Column: 41467_2025_67385_MOESM2_ESM.xlsx-Table_S2-Table_S2_The_results_of_TWAS_analyses_in_cross-tissue_for_type_2_diabetes_p_value_0_05

Genes (537): ATP9B, SUPT7L, CLK1, ADAM29, HAND2, SCD5, RIF1, F11, INTS12, BMP10, FAP, TCF4, HOXD9, PPM1B, MARCHF7, RNF212, RHOH, TMEM184C, SH3D19, FIGN, MTIF2, SLC1A4, IHH, SERPINB2, RABL2A, DOCK10, UNC5C, OTOF, ZNF638, NPHP1, FBXO8, IL1RN, SCN2A, RBX1, SHISAL1, SREBF2, MMAA, NKX1-1, CLDN5, OST4, TRAPPC8, PAX8, SPATA31H1, THAP6, MAPRE3, MANBA, GYPC, ZC3H8, ZFAND2B, ZNG1B, FZD7, DLX1, CSRNP3, SMCHD1, DSG2, GPBAR1, PPP1R7, PJVK, CCDC121, GYPE, ESPNL, NHEJ1, INPP4B, RRP7A, STK17B, CENPC, RAB1A, CRIPT, SCN1A, RAB10, NDNF, CEBPZOS, TUBB6, MFF, TBX1, TACR3, SLC38A11, TMEM37, FOXD4L1, GAREM2, AP1S3, PNPLA3, MDH1, LIAS, CENPA, VPREB1, ASCC2, CENPO, KCNG3, GGT5, LRRTM1, HOXD8, PDGFC, SNX17, POTEJ, SP5, RBKS, TNFRSF11A, COL4A3, PIK3C3, CCDC142, FEZ2, NUP54, CWH43, KHK, ELOVL6, UBE2F, ETAA1, DNAJC5G, CFAP221, RNF149, TTC39C, USO1, CASP8, PPM1G, STK32B, PASK, C22orf42, COBLL1, TRMT2A, PACSIN2, PIEZO2, BCL11A, TRIB2, LHFPL7, PIM3, MALT1, ZNF721, NDC80, MRTFA, SCN9A, ZNF141, PPP3CA, SERPINB5, FAM53A, C2orf76, TEF, SCARB2, DHX57, RMND5A, SFI1, SFXN5, OSM, ACTR2, CXCL10, PNO1, METTL21A, AFAP1, POLDIP3, DDX18, NRBP1, PXDN, DNER, RAB6C, NFKB1, POLR1B, KCTD18, NMU, CYS1, CLASP1, EVC, ITGA6, APOBEC3B, FZD5, FANCL, SCN7A, CALCRL, TTC21B, CRYBB3, GAD1, EPHA5, GORASP2, VRK2, SMAD1, VIT, TBC1D9, CPZ, CASP3, PIAS2, MTNR1A, RHOQ, CHST10, C2orf69, TMEM150C, HSCB, TBC1D14, ZDHHC8, OSBPL6, DRG1, HHIP, SERPINB3, NOL4, DYNC2LI1, INHBB, NPC1, CXCL11, ZNF513, KLF3, RAPGEF4, SMARCAD1, SLC9B1, ARK2N, IFIH1, MED15, FHIP1A, EHBP1, SLC5A6, RCAN1, METTL14, TRAK2, OTOP1, CEP68, PIK3IP1, SEPTIN3, CASP10, FOXN2, DHX15, TOMM22, CACNA1I, C18orf54, PELI1, CYB5R3, G3BP2, ABCE1, TMEM184B, TFPI, IL1A, MEI1, MSX1, SLC35E4, TMEM33, BOK, BIN1, RNPEPL1, CENPM, SCTR, ALKAL2, BCL2L13, GABRG1, HORMAD2, FGFBP1, SHROOM3, TYW5, SPRED2, GAB1, SLC20A1, BMPR1B, MTLN, USP38, SERPINB8, AOX1, CAMK2D, KIF3C, WDSUB1, RNF185, RTL10, DNAJB7, ZCCHC4, PAPOLG, RAB27B, TMEM177, SNU13, WNT10A, YPEL1, GRIA2, CDH2, SIX3, FBXW7, INSIG2, INPP5J, FGFR3, ARHGAP28, SLC5A4, CNPPD1, NTSR2, ADGRF3, POLR2F, SLC4A10, SMAD7, GPR78, SAP130, ZNF518B, BEND4, OTX1, ATRAID, ITGB6, FECH, IL17REL, FLACC1, NEB, CCKAR, CHCHD5, ABRAXAS1, OCIAD1, PPM1K, TTLL1, UCN, GALNT5, PITPNB, NIF3L1, PTPN4, CHRNA9, KLHL2, FREM3, CIB4, TMEM129, CDPF1, PLA2R1, MARCHF4, SERTAD2, FARP2, WDPCP, SLC39A8, CCNG2, AP1B1, HOXD10, PMS1, SLC7A4, SCLY, CATIP, DNAL4, SLC25A4, FAM47E, ENPEP, ACOXL, FSTL5, HDLBP, LRBA, SMARCA5, CASP6, ANAPC10, STAMBP, YIPF7, EMILIN1, TLK1, SLC25A31, TBC1D8, EIF2B4, ANAPC4, PUS10, BDH2, ORC4, NPPC, CCT4, B3GNT2, SELENOI, LONRF2, SPATS2L, ARK2C, ARVCF, DCAF16, CCDC150, ARHGAP25, PPP2R2C, CAD, PPEF2, CDK15, CCBE1, PROKR1, CCDC68, SLBP, SIGLEC15, GCA, TNFRSF13C, DPP4, STEAP3, ZFP36L2, TTC28, LYPD6B, FRYL, GLB1L, BBS12, DCAF4L1, TACC3, CFLAR, CHMP3, SUMO1, FAM110C, GPN1, ATP8B1, PEX13, CYP4V2, EREG, DCAF5, CISD2, BAZ2B, KCTD8, AGBL5, HADHA, NPNT, ABI2, GCKR, MB, ABCG8, VPS54, RNF152, ERICH2, RAB28, HNMT, TMEM127, DCAF17, TXNRD2, IBSP, TANK, DUSP28, KRTCAP3, FOSL2, MBD5, MPV17, TIFA, SMYD5, RASGEF1B, GLRA3, NUDT9, ANKRD29, SACK1F, PRKG2, SLC5A7, CXCL9, AIFM3, PLEKHH2, ALG12, SERHL2, IGFBP7, PATZ1, CENPE, SCUBE1, CCDC134, RPS3A, KATNAL2, UGP2, MOCOS, GRB14, FAM13A, CDKL2, CFAP65, MTMR3, CABP7, CCDC93, PIGN, ATP10D, L3MBTL2, STX18, SERPINB4, TUBA4A, HPGD, PID1, GATB, XBP1, SLC25A12, MMRN1, SH3BP2, LRRC74B, HAUS3, CFAP99, GPR148, PI4K2B, RETREG2, CHEK2, XRCC6, IRF2, SLAIN2, PRSS48, LZTR1, MAPRE2, DHRS9, TTC38, IWS1, THOC5, UBE2D3, IFT172, VAMP5, SMTN, GALNT3, LRP1B, SLC10A4, ABCB6, EFHD1, CTDP1, HECW2, CYTL1, POU3F3, AQP12A, PHLPP1, OCIAD2, WDR7, LGALSL, SLC9B2, MRPL30, SPHKAP, PROM1, DCLK2, CGREF1, BCL2L11, MC2R, SGO2, DNAJC10, SELENOM, CEP135, CTLA4, MAP3K20, SCN3A, TNFAIP6, ZNF532, SLC4A1AP, CDS1, DUSP11, PRDM5, SLC10A7, C22orf31, DCHS2, TRIM54, BPIFC, HYCC2, TSGA10, GK3, SLC4A5, LIMK2, POLE4, REL, EIF4ENIF1, ANO7, SLC23A3, RMC1, CREG2, GSTCD, SETD7, CCDC157, SEC14L3, C2orf66, PHOX2B, C1GALT1C1L, CATSPERT, CHST9, PSMD14, C4orf51, COL4A4
Column: 41467_2025_67385_MOESM2_ESM.xlsx-Table_S2-Unnamed_3

Genes (165): DNAJC27, CAST, BAG5, UBE2D3, TOP6BL, RMC1, CCDC92, GPR83, RPAP2, PRTG, COBLL1, SNX11, PYCR3, VMO1, RBKS, COPZ2, PABPC4, GPR61, TTLL6, PLEC, FNDC4, HFM1, PXMP4, SNF8, MOCS1, SPACDR, KLC1, CENPE, NPC1, UBE2Z, VSTM5, APAF1, GLUD1, TFR2, RASA3, NKPD1, DVL3, MRPL33, CSGALNACT1, HKDC1, TMEM45A, TMEM184A, EIF2B4, ATP2B2, ARL10, PPM1G, ACO2, ZNF512, RFESD, PKIA, GPSM1, CHMP4B, TAMM41, DNAJC3, KRTCAP3, SKAP1, IFT172, RNASEH2C, ELL2, JAZF1, GNB2, RHBDL2, DPY19L3, SESN3, KIAA1191, SLC12A9, THOC3, ITGB5, SLC35D4, MRPL43, SLC5A8, COL18A1, BABAM2, SLC4A1AP, PCSK1, ANP32A, DEUP1, DIPK1A, CISD2, TCF7L2, HACD1, ADCY3, UNC13B, TRMT61A, NACC2, RHOBTB3, BMP8A, METTL16, SLC36A4, SPP1, CDK5RAP1, MRPL11, AMOTL1, TNS2, CYRIA, DTX2, CAND2, ATXN10, MANBA, NEGR1, FTO, CTSF, C11orf58, E2F1, ANPEP, TRIM54, LZTS2, JRKL, EGLN2, RRAGA, GIGYF1, ZNRF3, SPATA31H1, MLIP, GPN1, DBNDD2, SRSF8, PSMG3, PTRHD1, CAD, CLIC6, NOP16, STK24, CENPO, NRBP1, ATRAID, POMZP3, HOXB2, SIMC1, ZNF608, CATSPERG, SNX17, FOXP4, NBPF19, EPHB4, CDKN2B, ATXN7L2, EFR3B, GCKR, ZNF513, GPHN, ASXL3, IGF2BP2, ATP5MC1, G6PC2, LRRC7, SMCO4, CKB, TSHZ2, MAPK8IP1, SLC5A6, FAM234A, IL19, HS6ST3, CAMK2B, PPARG, UTP25, LRRK2, UMPS, CDKAL1, PLGLB1, HHEX, SLC2A13, SH3D19, IKBIP
Column: 41467_2025_67385_MOESM2_ESM.xlsx-Table_S3-Table_S3_FUSION_identified_193_significant_genes_associated_with_gestational_diabetes_mellitus_FDR_0_05

Genes (6): IFT172, RMC1, NRBP1, TRIM54, ADCY3, COBLL1
Column: 41467_2025_67385_MOESM2_ESM.xlsx-Table_S5-Table_S5_FUSION_identified_6_genes_that_were_significant_in_the_cross-tissue_UTMOST_analysis_for_gestational_diabetes_mellitus

Genes (148): ZNF532, TYW5, WDPCP, CAD, SLC4A1AP, CDKL2, SCN2A, MTMR3, SLAIN2, SPHKAP, ZNF513, EIF4ENIF1, UBE2F, KRTCAP3, IL1A, CYB5R3, TMEM184B, CCDC68, C2orf66, KIF3C, MAPRE3, NFKB1, SELENOI, ALKAL2, DCHS2, PIGN, UBE2D3, RIF1, ABRAXAS1, SCN3A, ERICH2, CWH43, NRBP1, GAREM2, INPP4B, SFI1, PPM1G, VPS54, RHOQ, SP5, POLDIP3, FIGN, PIK3IP1, PIM3, TMEM129, LIMK2, SPATA31H1, FGFR3, NPC1, SH3D19, RRP7A, ZNG1B, LRP1B, SCTR, CFAP221, FREM3, CSRNP3, CENPE, BCL11A, RTL10, PEX13, PDGFC, UCN, PATZ1, FRYL, C1GALT1C1L, INHBB, TTLL1, RNF185, COBLL1, PPM1K, OTX1, SLC38A11, MDH1, C2orf69, KLHL2, DRG1, ACOXL, GPN1, EHBP1, STEAP3, XRCC6, FHIP1A, SLC7A4, RAB27B, TACC3, SNX17, TBX1, GRB14, CEP68, RBKS, ITGB6, RAB1A, PLA2R1, PLEKHH2, CHST9, NDC80, SCD5, TRIM54, C2orf76, NMU, ATRAID, CISD2, TMEM177, PAPOLG, CASP3, ESPNL, TLK1, HORMAD2, GYPE, NUP54, ZFP36L2, DDX18, ZFAND2B, IFT172, CDH2, GALNT3, SLC10A4, CHEK2, ANKRD29, RMC1, LIAS, TTC39C, ASCC2, PAX8, PACSIN2, SLC35E4, G3BP2, IL1RN, TMEM150C, BCL2L11, MANBA, EREG, FANCL, AFAP1, OCIAD2, UGP2, CGREF1, ZDHHC8, SMARCA5, CASP8, SERHL2, SLC5A7, HHIP, PRKG2, SLC5A6, SCN9A, GCKR
Column: 41467_2025_67385_MOESM2_ESM.xlsx-Table_S6-Table_S6_FUSION_identified_168_genes_that_were_significant_in_the_cross-tissue_UTMOST_analysis_for_type_2_diabetes

Genes (5): TRIM54, NRBP1, COBLL1, ADCY3, IFT172
Column: 41467_2025_67385_MOESM2_ESM.xlsx-Table_S7-Unnamed_1

Genes (150): SCD5, ITGB6, IL1RN, IFT172, CHEK2, KIF3C, CASP3, SLAIN2, ZDHHC8, PACSIN2, TTC39C, GRB14, GALNT3, CGREF1, SCN1A, CDKL2, SCTR, CEP135, C2orf66, TYW5, GPN1, ABRAXAS1, DRG1, SFI1, C2orf76, TRIM54, SNX17, SCN9A, CISD2, GCKR, SCN3A, ALKAL2, RRP7A, HORMAD2, BCL11A, NRBP1, SLC35E4, RHOQ, UBE2F, MDH1, SLC10A4, TMEM177, HHIP, C2orf69, ERICH2, EREG, TTLL1, G3BP2, ZNF532, ATRAID, SCN2A, CEP68, TMEM150C, RTL10, PLEKHH2, GYPE, RAB27B, MTMR3, AFAP1, PEX13, SLC38A11, OTX1, FHIP1A, FIGN, SP5, SELENOI, C1GALT1C1L, TMEM129, FRYL, MAPRE3, RBKS, RMC1, FGFR3, FANCL, WDPCP, TMEM184B, SERHL2, COBLL1, ZFAND2B, STEAP3, POLDIP3, SPATA31H1, KRTCAP3, CCDC68, RNF185, BCL2L11, ACOXL, INPP4B, UCN, CDH2, ZNF513, SMARCA5, PIGN, CAD, PDGFC, PPM1K, RAB1A, CSRNP3, DDX18, CFAP221, CWH43, TACC3, PATZ1, SLC4A1AP, ZNG1B, ESPNL, UBE2D3, PRKG2, TBX1, CHST9, CYB5R3, PAPOLG, GAREM2, SLC5A7, SPHKAP, PPM1G, PIK3IP1, EIF4ENIF1, CENPE, DCHS2, NPC1, SH3D19, LIAS, ZFP36L2, NFKB1, LRP1B, KLHL2, UGP2, FREM3, XRCC6, RIF1, LIMK2, PAX8, SLC7A4, VPS54, IL1A, ASCC2, NUP54, INHBB, SLC5A6, TLK1, CASP8, NDC80, NMU, ANKRD29, MANBA, PLA2R1, EHBP1, OCIAD2, PIM3
Column: 41467_2025_67385_MOESM2_ESM.xlsx-Table_S8-Unnamed_1

Genes (144): FOXA2, IGF2BP2, MICB, MAP1LC3B2, LTA, KCNQ1, UGGT2, EFCAB11, FAT3, PSMB8, MRPL33, HLA-DQA1, CRHR2, SPRED3, ADCY3, UBE2D3, LRRC8C, ATRAID, DEUP1, C5orf34, SNTA1, FNDC4, SMIM23, CRY2, COBLL1, UPK1A, CAD, SEMA4G, TCF7L2, EIF2B4, EFR3B, CCND2, MTNR1B, PPARG, CBLL1, SLC2A13, MCCD1, TTLL6, KLC1, UBE3C, ADGB, NPC1, GPSM1, JAZF1, NOTCH4, TIMP4, HEPHL1, SNX17, OR12D3, PCSK1, GPN1, AGPAT1, MRPL43, CHST11, DAAM2, USP47, TENT5C, MRE11, ZNF513, OR2J2, ACTR10, IFT172, ZNF512, GH2, PAIP1, IGFLR1, SLC9B1, SLC12A8, SOX6, FBRSL1, DNAJC3, CDKAL1, GIPR, ACTL6B, SMCO4, GFI1, TAP2, FGD4, ABCB11, ARAP1, UMODL1, BFSP2, HLA-DOB, SH3D19, TRIM38, SLC9B2, ELL2, LRBA, CISD2, RPS3A, UBE2Z, HLA-DQB1, PLEC, FTO, RMC1, TAMM41, ATP5MC1, GCKR, SPATA31H1, KIAA1191, SNF8, PPM1G, TRIM54, YKT6, NRBP1, GGN, ATP6V1G2, DNMT3A, OR2B2, SLC5A6, NPRL3, COMMD3-BMI1, BABAM2, STMN2, GLIS3, ABCC8, RBKS, KRTCAP3, HS6ST3, ENAH, TSLIG3C, GTF3C2, G6PC2, KCNJ11, PANX1, PSMD8, TMEM40, PRRT1, SLC35C1, METTL16, DDX39B, H4C1, PRTG, VSTM5, TMEM45A, COPZ2, RFLNA, MPV17, CLVS1, ZBTB32, FOXP4, LZTS2, ESR1, SIMC1
Column: 41467_2025_67385_MOESM2_ESM.xlsx-Table_S9-Table_S9_MAGMA_gene-based_test_identified_155_significant_genes_associated_with_gestational_diabetes_mellitus

Genes (143): GPSM1, NRBP1, MPV17, TIMP4, CAD, HEPHL1, FTO, IGFLR1, KCNJ11, SLC9B2, JAZF1, ESR1, GGN, ARAP1, ZNF513, SPATA31H1, TTLL6, SNTA1, ZBTB32, UMODL1, GIPR, NPRL3, SLC9B1, YKT6, KCNQ1, MTNR1B, MRPL43, METTL16, PANX1, CHST11, DNAJC3, SH3D19, TAP2, CBLL1, GTF3C2, DEUP1, FOXP4, USP47, SMCO4, ENAH, SLC5A6, CCND2, UGGT2, HS6ST3, HLA-DQA1, LRBA, SMIM23, ELL2, SNX17, TMEM40, ATRAID, SLC35C1, TRIM54, UBE3C, PSMB8, EFR3B, ATP6V1G2, ABCC8, LTA, OR2J2, SLC12A8, PPARG, OR12D3, CRY2, PSMD8, PRTG, HLA-DQB1, COMMD3-BMI1, ATP5MC1, C5orf34, ADCY3, GH2, GCKR, DDX39B, LZTS2, OR2B2, TMEM45A, UPK1A, EIF2B4, GFI1, DNMT3A, SEMA4G, CISD2, COBLL1, ACTR10, HLA-DOB, MGAT4D, FGD4, UBE2D3, GPN1, RBKS, MRE11, CRHR2, TRIM38, NOTCH4, TSLIG3C, COPZ2, SIMC1, TAMM41, SPRED3, LRRC8C, RPS3A, TWNK, PAIP1, CDKAL1, SNF8, UBE2Z, IFT172, G6PC2, ZNF512, FBRSL1, ACTL6B, SOX6, ABCB11, RMC1, KLC1, VSTM5, TCF7L2, GLIS3, SLC2A13, TENT5C, BFSP2, IGF2BP2, PLEC, FAT3, PRRT1, AGPAT1, STMN2, MRPL33, FNDC4, EFCAB11, BABAM2, PCSK1, DAAM2, MICB, KRTCAP3, FOXA2, KIAA1191, CLVS1, NPC1, ADGB, MCCD1, PPM1G
Column: 41467_2025_67385_MOESM2_ESM.xlsx-Table_S9-Unnamed_2

Paper: PMC12816006
